Paper: PMC7457273 (part 1 of 2)
Source: Rummagene, which extracts columns of genes from supplementary tables. Genes are given as human symbols even where the study used another organism, and not in the table's order.

Column: 13148_2020_916_MOESM3_ESM.xlsx-FC_heatmap_genelink-Unnamed_1
Caption: Critically, through AD-linkage analysis of the top **2**  Additional file 3: Table S2. ST2_Top_DEG_in_heatmap_AD-risk-factor_TF.xlsx
Genes (74): SERPINA5 PAX5 TCF19 MMP10 CXCR1 CR1 CYP2D6 SCD NPC1L1 RGS6 H2AP EPHA4 CALML3 LIPC MME CYP19A1 CYP39A1 NOX3 HSFX1 HMGCS1 MOG PCK1 CRH LSS CXCL10 CHRNB4 ABCG1 MUC16 GAB2 HTR2A GRB14 HFE SULT2B1 VGF OR52N5 IL1RN HLA-DQA1 MRGPRX3 PTPRK FGF18 MYH13 OR7A5 ADGRE1 DPYS ASCL3 CLEC12A ABCC9 ADAM12 IL31 REN MUC5AC PTGS2 ATP4B PAX9 PRRC2A TGM4 SELE HLA-F CDH23 TF PRKAG3 SERPINF2 PPP1R11 NEUROD1 GOT1 LPA IRX6 IGF1 RRM2 TP63 NMRK2 SLC2A2 LRAT SORCS1

Column: 13148_2020_916_MOESM5_ESM.xlsx-co-up_PSEN2-N_FUS-SYMBOL
Caption: between the FUS and PSEN2-N (Fig. 2c), 1388 between the FUS and PSEN1-N, and 1**4**  Additional file 5: Table S4. ST4_common_up_down_expressed_genes_in_FUS_and_AD-Ns.xlsx
Genes (216): SPINK13 FZD5 SLC6A1 APOC4 RIPOR3 DYSF NOS3 PDK4 GABRQ STAT5A P2RY10 JAML PCBP2 ANGPT1 OSM FAM13C TMEM235 SLC45A2 ST7 GMNC NFE2 MMRN1 GFRA3 ZNF208 SACK1E IRAK3 BCL2A1 TBXAS1 C1QTNF3 TMEM71 CILP AREG STPG4 LRP2 PLA2G1B COL8A1 CHN2 FNDC7 FMO2 EPN2 NPNT CCNI2 ACAN LIN28A ASPA MTUS1 C10orf90 BNC1 TBC1D2 LRRC63 TACR3 CHST9 APOBR SLCO3A1 KCNH8 PGR MFSD6 VCAN CD96 ADAM12 SPOCK3 LMF1 GLRA1 CD68 C15orf62 NIPAL4 SGMS2 WDFY4 GBX1 PRR5L EMILIN2 SAMD4A SMIM22 HSPA2 CPVL FHDC1 HCAR3 SHC4 CXCL8 CPT1B C1QTNF1 PACRG SIGLEC1 TTLL7 GBP3 DMRT2 OIT3 NTN1 IL7R H3C6 NFKBIZ AZGP1 CAPN13 PRRG4 LRRC32 PSG8 HIC1 CNDP1 TLE4 PLPP2 IRF8 VHLL CCDC160 WWTR1 CLCA4 TMC8 FBXL19 SH2D3A UBE2F MYBL1 C5AR1 ITGA10 F10 SH3BP5 TMEM200B IGF2 SOX2 ZIC4 MYO18A BMP2 CLEC5A ZNF32 GABRR1 RAPGEF5 KLHL33 CNTNAP4 CCDC54 INHBA OVOL3 GIPR RNF152 ANO4 FGD2 UCKL1 SLCO1A2 GLI1 CDCP1 FAM222A MMP2 PLEKHG6 TNR MAB21L3 GZMH BOK NKX6-2 MLANA ADAMTSL3 COXFA4L3 ZNF300 NKX6-1 PTPN22 HHIP GZMK SERTAD4 IL2RG EGLN2 GJA4 KCNK17 ADARB2 CD48 TNFRSF6B SCIMP KCNJ2 SEMA6A ADGRD1 PCDHA3 NPIPA3 SHROOM4 TLR2 TMTC2 CD3E ST3GAL5 ACTN3 IL1R2 CD300E GRID1 DNAJC22 CEP295NL LRG1 COBL NRIP2 IRS4 CYP19A1 CAPN3 TAFA4 CPQ CST7 STARD8 TSACC TBX15 TMCC3 KLHL32 CACTIN HEPHL1 SPATA46 SLX4IP SLC6A12 FOXD4 CGN MACC1 ZIC1 PLD5 GPRC5A PRLR OTUD7A DIO3 ADRA2B CR1 P2RX7 CRP SRPK3 B3GNT3 CARD11 COL14A1 RGPD8 SLC5A11

Column: 13148_2020_916_MOESM5_ESM.xlsx-co-down_PSEN2-N_FUS-SYMBOL
Caption: between the FUS and PSEN2-N (Fig. 2c), 1388 between the FUS and PSEN1-N, and 1**4**  Additional file 5: Table S4. ST4_common_up_down_expressed_genes_in_FUS_and_AD-Ns.xlsx
Genes (200): ADCYAP1 MSC MAS1 DBH ADTRP SH3RF2 HHLA2 TRABD2A MOS KMO OVOL2 INSL3 ICAM5 WNT10A ETNPPL GREM2 RHCE SMCO1 CA12 RASSF10 ACR NUTM2F RIIAD1 CAPN8 RGS20 FAM163B OCA2 AIPL1 MLIP VSIG10L2 CCK VPREB3 SOSTDC1 CACNA2D1 CPNE4 ERFE ABRACL LRTM2 FER1L6 DRGX ARHGEF28 UNC5B SOWAHB CRYM IGFN1 IL12A PIK3C2G IL33 CFAP20DC VEPH1 HBE1 CCIN TCERG1L PITX3 NEUROD6 NEUROG2 FUT3 PTER SFTPA1 COL2A1 CALB2 CYP26B1 CYP24A1 AKAIN1 GSTM5 COL17A1 SNCG CYP4F2 FSTL5 SFTPA2 WNT8A CYP2C18 C1orf94 BDNF NPPA CARTPT CHRM1 UBE2E1 NPW KCNV1 FOSB RHO TAC3 LRRC3B ARL5C ADAD2 AGBL1 C1QTNF9B LOC102724197 RFPL1 HSPB3 CRYGD H2BW2 CCL28 TRIM72 LMO7 EPHA6 TUBA4A HIPK4 GFY STRA6 CGB7 LY86 SNCB PTPN3 ASS1 ACOXL DMGDH CACNG1 RASL11B TDRD5 LOC102724183 CALHM1 EPHX4 TTC6 PLCB1 BAALC TERT PAGE4 CATSPER1 PDE1A LY6D KRT86 C6orf141 ZP3 RGS4 SAA4 LYZL4 OR13J1 LCN15 CCKBR GDF10 NCALD DGKB TPTE2 BRDT ELOVL3 HECW1 ADAMTS3 SYNGR4 FCN2 CLEC4F SLC17A6 SH3GL2 HKDC1 RHEBL1 SARDH SLC26A4 GATD3 FSHR CAP2 GUCY1B1 NEUROD1 FRMPD2 PPEF1 BHLHE22 GCNT1 PLEKHG7 HPCA SLC5A12 MRGPRX3 KIF12 TWIST1 GJB6 CLEC4G ACSM6 LRRC8E TESMIN PGC DEPDC1 TAS2R1 C1orf115 FRMD6 ODF1 GPR158 DEFB135 QRFPR NEURL3 ARL4D EPDR1 HBG2 PRSS35 MESP2 RAPSN WNT7B GRM1 PTGES PI15 AHRR CHRND TNNI3 MYOG CILP2 NRN1 PAX7 TMEM177 TBC1D26 PHYHIP NWD2 SLN

Column: 13148_2020_916_MOESM5_ESM.xlsx-co-up_PSEN1-N_FUS-SYMBOL
Caption: between the FUS and PSEN2-N (Fig. 2c), 1388 between the FUS and PSEN1-N, and 1**4**  Additional file 5: Table S4. ST4_common_up_down_expressed_genes_in_FUS_and_AD-Ns.xlsx
Genes (187): BOK CD68 SLC5A11 FGL2 DCDC2C WWTR1 RIPOR3 GJB1 FHDC1 LRP2 FAM222A ANO4 DSCAML1 SYNE3 ABCC3 ACAN B3GNT3 TAL2 VCAN HEPHL1 SH2D1A CD96 AOAH SH2D3A BNC1 IRF8 TMEM119 NFKBIZ ADARB2 MVB12B ACSL1 OSM MORC4 ADGRD1 CXCL8 SPINK13 CTSW COL14A1 APOBR TAFA4 OTUD7A NKX6-2 HSPB7 NOS3 P2RY14 FCGR2C MXRA5 CD48 SACK1E MYOT MACC1 CARD11 TMCC3 H3C6 GABRQ CR1L OIT3 FMO2 CLCA4 GPRC5A OVOL3 PRRG4 PROX1 ZNF208 MAB21L3 CLEC7A PLD5 CHST9 IL1RN TMEM235 ACMSD GLI1 FCGR2A RNF152 TLR7 NKX6-1 KLHL33 PDK4 GBX1 CEBPE PLEKHG6 SPOCK3 TBC1D2 HHIP ZNF300 PTPN22 TNFSF8 IRAK3 MYBL1 SLC45A2 LOC400499 ANGPT1 PRLR PLA2G1B NFE2 GJA4 SLAMF6 TLR2 CYB5R2 CST7 NIPAL4 TACR3 SAMD4A NTN1 KLK6 MS4A14 C3AR1 SLCO1A2 FZD5 SGCA C10orf90 KLHL32 GPR34 CD3E CD163 SH3BP5 NPNT RUNX3 HCAR2 GMNC LRRC32 MYOD1 COL8A1 DIO3 TMC8 CAPN3 MMRN1 EGLN2 MYO18A CPVL CCDC160 FYB1 HSPA2 KCNJ2 MFSD6 CAPN13 IRS4 STAT5A IGF2 ARL14EPL TNR GABRR2 TMTC2 GLRA1 SIGLEC1 KCNH8 LRG1 WDFY4 GPR171 ZIC1 TMEM200B PGR VHLL GFRA3 STPG4 APOD SCIMP EVI2A ITGA10 CRP ADAM12 PEAK3 SGMS2 ADAMTSL3 FIGN FOXD4 CPA2 ADH1B SERTAD4 LRRC63 CDCP1 DNAJC22 PIK3AP1 CR1 CPQ NXPE4 GBP3 CYP19A1 MAGEA8 GALNT6 MS4A7 TLE4 C1QTNF1 TNFRSF6B IP6K3 RAPGEF5 CHN2

Column: 13148_2020_916_MOESM5_ESM.xlsx-co-down_PSEN1-N_FUS-SYMBOL
Caption: between the FUS and PSEN2-N (Fig. 2c), 1388 between the FUS and PSEN1-N, and 1**4**  Additional file 5: Table S4. ST4_common_up_down_expressed_genes_in_FUS_and_AD-Ns.xlsx
Genes (206): FRMPD2 ALOX12B ADAMTS3 EPHA6 RASL11B PAX7 HECW1 SMCO1 CYP24A1 PAX5 CARTPT MUC19 F3 ODF1 WNT7B MYOG PROK1 CCKBR FYB2 C1QTNF9B STRA6 GREM2 ACSM6 CALHM1 ANKS4B IL12RB2 RHEBL1 PDE1A VSIG10L2 SYCE1 MSC FCN2 NEUROD6 RHO PTK2B C1orf115 TNNT1 GDF10 SDSL SPATA31C1 GATD3 RASSF10 CAPN8 CLEC4F HBG2 SLC26A4 IGFN1 KIF12 FUT3 FIGNL2 PLEKHG7 HBE1 TPH2 MRGPRX3 ICAM5 GSTM5 HPCA CHRM1 TERT SEMA3A PRSS35 OR13J1 NWD2 CYP4F2 ABRACL BDNF PAGE4 PTPN3 MESP2 LMO7 NUTM2F CA12 ASS1 AIPL1 DRGX PARM1 C6orf141 AKAIN1 ADTRP SNCB SPIN2A LCN15 TRIM72 SLC17A6 PTER RGS4 ARL5C NEUROG2 INSL3 PI15 CACNA2D1 DGKB TWIST1 GABRA6 RAPSN SOSTDC1 ZP3 NEUROD1 GOLT1A ETNPPL TRABD2A C20orf203 CALB2 LY6D WIF1 SLN GPR158 CRYGD NPW CRYM NLRP14 H2BW2 PIK3C2G PHYHIP MLIP CACNA1F ANO5 TBC1D26 IL13 GRM1 LOC102724183 ZMAT4 CPNE4 KRT5 CLEC4G TNNI3 ARL4D MAS1 EPDR1 RGS20 PRDM12 HHLA2 SH3GL2 MEOX2 TMEM177 SFTPA2 SNCG TTC6 CYP2C19 QRFPR KCNV1 LYZL4 AMY2A LYPD6B TESMIN CCDC70 COL2A1 BRDT FAM163B KREMEN2 GARIN1B TUBA4A MOS MYO15A DEFB135 ELOVL3 LRRC3B ADAD2 RHCE ACOXL CILP2 PPEF1 NOS2 FABP3 PTGES ESRP1 CCL28 CATSPER1 TAC3 LRRC8E NPPA CRH SULT1A1 NCALD ERVMER34-1 GCNT1 TDRD5 FSTL5 TPTE2 MDK SARDH GJB6 DMGDH CAP2 HSPB3 SYCE3 VWDE ADCYAP1 C1orf94 AXDND1 RBP2 NRN1 VPREB3 BHLHE22 AHRR YBX2 LRTM2 IPCEF1 TMEM52 OCA2 CGB7 PLCB1 TYRP1 ERFE PITX3 SMIM24

Column: 13148_2020_916_MOESM5_ESM.xlsx-co-up_APOE4-N_FUS-SYMBOL
Caption: between the FUS and PSEN2-N (Fig. 2c), 1388 between the FUS and PSEN1-N, and 1**4**  Additional file 5: Table S4. ST4_common_up_down_expressed_genes_in_FUS_and_AD-Ns.xlsx
Genes (256): ACAN SLCO1A2 A4GALT CNTNAP4 CCNI2 MAB21L3 ELF4 LMNTD1 FAM13C IGFL3 TSSK4 AKR1C1 TACR3 SGMS2 CR1 RNF152 TBX15 TNFSF8 GLRA1 C1QTNF1 TREM1 UPB1 ZNF683 BOK OSM CLDN11 SPINK13 NPNT TEX14 MMP2 PLD1 SIGLEC9 C10orf90 MFSD6 C3AR1 GNLY ERBB3 HCAR3 OIT3 CAPN3 GPR34 KCNH8 FHDC1 TNFRSF6B IGSF6 ANO4 ZDHHC11B ZFP36 BNC1 LONRF3 H2BC5 TMEM71 SH2D1A RUNX3 STPG4 CRISPLD2 STARD8 GAB2 HHIP RIPK3 PEAK3 PLA2G1B NIPAL4 G0S2 DCDC2C BMP2 SAMD4A GIPR PTGDR2 CLCA4 RGPD8 ERVW-1 CCL2 NPC1L1 SLC26A9 LIN28A AOAH DYSF SGCA COL14A1 ZNF699 LRRC32 LLGL2 CTSW WWTR1 DNAJC22 CEP295NL GPR4 TTLL11 ANGPT2 SOST CD96 MATN1 GCGR CAPN13 CPQ LGR5 H2AC11 NTN1 TSACC ARHGEF37 C5AR1 FIGN CXCL8 DDIT4 ADAMTSL3 PLCXD2 ZNF483 PRRG4 MS4A7 F10 CNDP1 HEPHL1 PROX1 FZD5 ITGAX FOXF1 HSPB7 LRG1 ABCC2 TCP11L2 CHN2 SEMA3E ADARB2 BCL6B KLHL33 ADRA2B IRAK2 CD2 GIMAP2 HSPA6 CLDN7 RGS1 CLEC7A EMILIN2 OTUD7A HK2 GJA4 WDFY4 SCIMP FOXL1 NUP210L GMNC CD68 MYOD1 VGLL3 PLPP2 GALNT6 SPN ITGA10 FA2H TBC1D2 RAPGEF5 MYOM3 SMN1 ALOX15B NDRG1 SIGLEC1 CD48 STAT5A KLHL32 NFE2 C1orf116 MLKL SELPLG POFUT4 RASGRP3 SCEL IRS4 ACMSD FAM222A CXCR2 CCDC160 PTPN22 SPACDR TMC8 SACK1E CRYBA1 SLC45A2 AZGP1 TMEM200B CCDC169 BEST1 FGD2 ALOX5AP TMCC3 SLC6A12 KCNK17 KCNJ2 VHLL KCNE4 TAL2 STPG2 GSDMA IRF8 POU2F3 TMEM119 NKX6-2 MACC1 PLEKHG6 CLCN1 PGR SOX10 RRAD GABRQ KLRC4-KLRK1 TNFSF14 CILP NPIPA3 COL8A1 NOS3 ARRDC2 MYO18A IL10RA NR4A2 DSCAML1 SMIM22 CST7 IRAK3 SLC5A11 C9orf152 FNDC7 ANKRD37 SPOCK3 JMJD6 HAVCR1 PTAFR LOC400499 TBX3 COBL H4C5 LRP2 GPRC5A CCL17 GBX1 TAFA4 FRZB FYB1 SLAMF6 IGF2 ADAM12 GBP3 P2RY14 CHST9 APOD CPVL H2BC18 P2RX7 CEACAM16 GJB1 SERPINE3 H2AC6 NGFR ZNF704 GLIPR1L1 H2BC11

Column: 13148_2020_916_MOESM5_ESM.xlsx-co-down_APOE4-N_FUS-SYMBOL
Caption: between the FUS and PSEN2-N (Fig. 2c), 1388 between the FUS and PSEN1-N, and 1**4**  Additional file 5: Table S4. ST4_common_up_down_expressed_genes_in_FUS_and_AD-Ns.xlsx
Genes (170): FOXR1 CACNA2D1 SPA17 CFAP57 EFCC1 DBH LPA OTOGL PITX3 LOC102724183 SNCG MLIP CENPF NRN1 CALHM1 HBE1 PLK4 IPCEF1 HTR2A ADAMTS3 CACNA1F RPH3A MESP2 TERT PSMG1 NEUROG2 MDK HTR1D FSTL5 CEACAM8 SARDH AIPL1 AKAIN1 ZWINT CARTPT APOO TLL1 VSIG10L2 CRACDL CYP2C19 PIK3C2G PPEF1 NEK2 PLCH1 CPNE4 LRRC8E LOC102724197 OLFM3 TRABD2A LRTM2 PTER CRH CALB2 TDRD9 SKA3 RTKN2 CYP4F2 LYPD6B SYNGR4 ORC6 SMCO1 ACRV1 MRGPRX3 STRA6 IQGAP3 HBG2 LAMP5 HHLA1 BDNF ABCD2 CDCA5 HHLA2 SLN TWIST1 NMU PRSS35 CASQ1 C1orf115 TTC6 SLC17A6 PI15 SPC24 GDA MOS MSC EPDR1 C1QTNF9B BHLHE22 SLC26A4 CAP2 CYP26B1 DRGX DEPDC1 CMKLR2 CHRM1 MAS1 PAX7 POC1A PKD2L1 WNT7B GINS1 CILP2 RASL11B ERVMER34-1 ERFE C6orf141 GREM2 IGFN1 MYOG AHRR ADAD2 MAD2L1 LRRC3B DMGDH ARHGEF28 CGB7 LMO7 NEUROD6 VEPH1 ARL9 GJB6 CRYM RUMY3 KIF12 TRIP13 SAA4 RIIAD1 LIAT1 FIGNL2 TAFA1 CRYGD TAC3 THRB COL2A1 RFX8 PNOC PLEKHG7 PHYHIP SH3RF2 RMI2 CAPN8 RRM2 SOSTDC1 RBP2 H2AC20 CT55 GCNT1 LRRC2 RXFP1 NCALD PARM1 NEUROD1 RAPSN CDKN3 GATD3 TPX2 ADCYAP1 RGS20 HECW1 CA12 SEMA3A COL24A1 MDH1B FCN2 GDF10 DEFB135 STARD6 OVOL2 RASSF10 RFPL1

Column: 13148_2020_916_MOESM2_ESM.xls-diffgenes_GSE95587_FUS-Symbol
Caption: By comparing transcriptomes of AD patients with normal controls (n = **1**)  Additional file 2: Table S1. ST1_DEG_of_4_brain_reigons.xls
Genes (2125): CPNE7 CRYBA1 HOPX DSC1 WDFY4 GMNC CYP19A1 ARAP1 VIP GJC1 GAB2 SLC22A16 PRLR SYN1 PAN2 LRTM2 GPR143 MYRF ZNF208 AIF1L CADPS GGCT ATP11C GABRR2 IL7R ITGA2 ATP6V1D MFSD6 ALG11 TJP2 PNMA6F PCSK1 SMC1A RPRML ERC2 KLHL32 CNGB1 SMYD2 SPRR2G RGS1 KLK10 ROS1 FOXR1 SLC6A9 NPAS4 KCNQ1 AKAP5 NRN1 CLIP2 CLSTN3 RFPL1 CD44 CDCA5 MYB P2RX5 EVI2B BBX RTKN2 TRIM34 FAM241B CLMN CCDC70 SPATA31C2 KLK6 CRYBB1 EPN2 SDSL CDH19 SLC17A6 HIF1A PIP4K2A TDRD9 PCYOX1L MAP7D2 TESPA1 MMP14 RHOV TLR7 CDH17 OLR1 FOXD4 CCL2 ADARB2 NAT16 HASPIN GDA MAP10 CEP295NL MLKL PRUNE2 LOC102723996 BICDL2 ARL5C CLDN16 SCEL CRYM ASTL KRT84 ADGRG3 OTUD7B CGB7 MS4A7 CYP7B1 LIN7B SHROOM4 ATP5MJ POU4F3 SYNE3 DENND5A BASP1 RNF169 MRGPRF IP6K3 CFAP184 FMO3 LAMP2 NEK2 P2RY10 REEP3 MOV10L1 ZNF683 FBXL2 PRMT8 MLANA PLCL1 OLFM3 DRD2 PGM2L1 CCK CCDC188 IDO2 AOX1 RBPMS INHA PROK2 SPATA4 SLC1A6 KIF5B SH2D1A ANO3 GRP PRX RDH12 SLC22A11 GARIN1B FNDC5 SLC12A8 MESP2 GDF6 AFP LMO7 TSACC TAC1 POPDC1 FRMD4B SRL AHSG TCP11L2 NLRP14 PDGFRB DIO3 KAZALD1 MICALL1 CEACAM8 AMER2 ALX4 TPH2 SIRPB2 RUNDC3B MS4A8 POC1A NOS2 NME8 HSPB7 SYT13 CLEC2L ZNF300 GCGR CHRNB2 CAPN8 POU2F3 NDUFAB1 PHF10 CALB2 BFSP1 PDE1C EPHA4 EVI2A HHIP UPK2 TPBGL FCGR2A PLPP2 ZSCAN20 PPP1R3B DOCK10 CFAP74 MORC4 SCG3 PTGDR2 AMIGO2 MMRN1 GABRA3 SERPINE3 S100A12 CYB5R5 FPR3 DEGS2 SLC30A3 S100A4 CFAP46 PLSCR5 FAM3C CALY ADGRF4 FNDC7 OVOL2 KCNB2 MLLT11 ETV2 CCP110 SSTR1 TLR8 CASP4 NME1 RHEBL1 VCX FUT3 RAB19 GPER1 TFEC HACD2 GNG3 TBC1D2 TMC7 FBXL22 ELOVL1 CD163 ZBTB40 PAGE4 CCDC169 UTP4 RIPPLY2 SLC5A12 TMEM140 SPINT2 C11orf87 TREM2 RHCE CD22 ACAD11 CD3E H2BW2 AGBL4 GOLT1A CKMT1B NNAT MYO15A CATSPER1 CTSS GPR141 TMEM71 TLR6 SVOP H2AC6 CITED1 GEM CPT1B FCGR2C MUCL1 DPT MECP2 GAP43 ACSM6 NEFL ASAH2B LAMP3 OR13J1 ANPEP DIP2B RFFL LDB2 ITGAL DHRS7C SLC27A2 HHLA1 DOCK6 ACMSD COL5A2 PFKFB1 MYOF H3C6 HSPA2 CYP2C18 ADIPOR2 CRISP3 CCIN SLC45A3 STPG2 SLC26A8 KCNC2 ERBB3 IL1RAPL1 H2AC11 RASSF2 PRKCE GPR37 RAB3A SLAMF6 TNR RGS20 JAM3 GRB14 LUC7L2 SMCO1 CYP4A11 SLC39A4 NCAPG DLX1 SERPINE2 ALOXE3 CRP FLT3 TMEM191C EGR3 IPCEF1 FXYD2 GAD1 PPP3R1 NDUFS5 BIRC3 MYO3A SLC39A10 JADE3 CTDSP2 RNFT2 SLAIN1 MOB3B IRS4 SH3RF2 EMILIN2 DNAJC5G CLTRN PSMG1 SLC22A9 TACR2 NAP1L2 SH2D3A SERTAD4 SLC22A25 SMN1 ELAVL4 IL25 NR4A1 IRAK2 RRM2 RGPD8 MUC19 PAK1 TASL LNPEP ASPN TERT DNAH2 HTR6 PRKX ZBED6 SLC44A1 KLHL10 CCN4 FAXC FAM163A DIO2 ZNF98 MYOCD ERCC5 STMN2 VCAN RASSF9 CYP4X1 RIMBP2 MMP28 ATP6V1H IL13 ZC3H11D MTCL3 DCBLD1 CCDC160 DAW1 MYOM3 ANKRD37 CFAP92 ARL14EPL TUBB2B KLF15 BOK DACH2 CDK18 RNF125 ITGAM LY6K APOLD1 RECQL VGF SLC4A2 MEF2C HMGCLL1 CACNB2 AKAIN1 SNAP25 TAL2 BEX1 LOC105378148 NKIRAS1 UNC5D NUP210L ANKRD2 KCNA4 TUSC3 BCL2L11 SPATA17 ACOT4 ERVW-1 PCDH19 AP1M2 SYT1 LYZ SELL ENTPD3 TRIM36 ZWINT KIF12 TGFB1I1 CDCP2 IQGAP1 IL4 ARHGAP21 NELL1 SDR16C5 CPED1 FFAR2 HJV SHISA2 B3GNT4 COL3A1 AXDND1 MOSPD2 RTKN SLCO4A1 ZNF24 DNAL4 NFKB1 BEX2 DYDC2 KCNG3 TSPAN7 SLC30A4 CTAGE4 MET SLC17A9 SPSB1 ZNF652 PTTG1 ABCA6 CYTIP ST8SIA3 GBX2 RNF130 PREX1 KDM6A FGL2 BNIP5 CAPN3 LRP4 TNFRSF10D ITPRIPL1 COL4A5 GYPC TYRP1 ROBO2 CA2 SIDT1 SPATS1 GZMM GRM7 VNN1 OCA2 USP54 SLC12A7 RBP2 ACTN3 HERC2 CYB561 LRRC3B SLC4A11 SERPINB2 SIGLEC8 ZMYND12 KCNK17 TLN1 ACBD7 C1orf105 MYO9B PKP3 TNFRSF11A MAEL DLGAP1 PPP4R2 PRSS3 KCNJ2 SFTPD PCSK6 MAFK LRATD2 H3C13 ZNF699 ZNF618 ALOX15B GYPE HMCN2 H2BW1 C15orf62 FOXO4 PTGES OSCP1 TMEM200B PRSS12 CPA5 GAS2L3 FYB2 TLE4 CYP4F11 IRF8 SYNGR3 SLCO3A1 FABP3 FLNC H2AC20 DUSP16 SFTPA2 RTN1 PTAFR CCL28 ZC3H12A FBXO16 SLC31A2 SUN3 QPCT LIPE TNFRSF12A COL23A1 CD37 FOXL1 CACNA1F CSF1 CYP24A1 CXCR2 TMSB10 GLRB AR HIP1R MUC16 ABCC11 UGT8 NAPB CXCL13 GPRC5A TMEM191B NHLRC1 CHST6 LSS FRZB DMRT2 NFIL3 LIN28A NRXN1 SLC6A7 LLGL2 MACROD2 SMS CLDN34 ABCD2 GALNTL5 LRRC8E TSPAN11 SNX29 GJD3 CAMP TCERG1L HAVCR1 VSTM2L ACOT7 B3GNT9 SPACA6 LRP2 SLC38A8 SRSF12 CRACDL CD9 ZBTB7B CHD7 GJA3 ABCC12 PIK3AP1 NKX6-3 NPM2 SCN2A HSPA6 TPTEP2-CSNK1E REEP1 TUBGCP3 ADGRE2 SLC12A2 ATF7IP2 CTSW BNC1 TDRD5 GNLY NOTCH3 HTR5A KLK5 COL8A1 KCNE4 NCALD MYOZ2 DCDC2C RHOU ZNF382 CEACAM16 CCNE2 HUNK NLRP4 IPO11 CATSPERQ CDH9 AIPL1 DDIT4 MACF1 FHL5 LOC102724183 TACR3 DCN HDC THPO SLFN12L TRIM72 SPINK9 MAGEA8 MDH1 ATP11A PTER NDRG1 CRIPTO RRAD CGREF1 ARL10 SPATA13 EPHA6 DOCK5 IL2RB FAM9C GLRA1 SYNGR4 TSTD2 IL36R ITGA10 SPMIP8 SLN TMTC2 KCNIP4 NXPH2 VSIG1 ST8SIA2 TMEM235 ASPA NBPF1 SAG CMKLR2 GCNT1 NUDT18 PLIN3 TUBA4A MAFF MS4A6A GINS4 CD209 CHCHD6 A4GALT DSCAML1 SNCG NDUFC2 AP2A2 METTL27 NDRG4 SMIM17 CLEC5A RASA4 FNDC9 CDH8 C3AR1 ABCA2 STRA6 FZD5 TNNI3 ISYNA1 CCDC196 CNP SLC22A10 GPR55 CHRND CBS ELMOD1 SYCE3 FANCB SMIM5 GXYLT2 DGKB CLEC4G CNTN5 NKX6-2 NUDT11 MTUS1 CNIH3 PGR LRIG3 DOCK11 TNNT1 FGL1 ADRA2B HCN1 NPY4R2 NPTN RDX FIGN CKMT1A ZNF718 PLEKHG7 BMP2 CYP2C8 CAP2 FERMT1 ELOVL4 BEX3 BHLHE22 JMJD6 KLHL6 TRABD2A UBE2T MSR1 GJB5 HIC1 ICA1 ANGPT1 DNAH7 NFIX LINGO2 NFASC TBC1D8B SAMSN1 SLC1A5 GAD2 NOX1 KLRB1 IL1R2 CYP26B1 SMCO2 MAD2L1 CXCR4 MCEMP1 CACNA2D1 TMEM200A GFRA3 EPHX4 COL17A1 IFNA13 CSN1S1 FOSL1 KIF19 UROC1 SOX10 UBE2V1 CD79A TNS1 PLA2G1B COL9A2 SGO1 ITGAX LIPA ZNF852 PGF CYP2E1 DDX4 HHLA2 ANKRD30B RAPGEF5 ADAMDEC1 RTBDN COL1A2 EDA2R GIPC3 MUC5B IGFL3 C2orf80 C1orf94 SH3GL2 SLCO1A2 ELF4 SARDH RELA HAS1 ANKS4B DLX5 TLR2 PLXNB3 LAMA2 DNAJC30 SLC9A6 GABBR2 PYHIN1 CNTNAP4 KHNYN RAET1L ITGA11 CLEC12A CLEC4F KMO FIGNL2 OR9A4 C1QTNF4 TRIM54 SLC12A1 ACP5 PIK3R5 CPLX1 MTSS2 TRAPPC10 GMCL2 ARHGEF28 TBC1D26 TRNP1 MUSK WNT7B ZNF483 HCAR2 MPO SPOCD1 OTOGL POGK SUB1 LANCL3 BMPER LGR6 MAGEE1 OR14I1 SPINK2 NEUROG2 FBXO40 CDC42BPG CAV1 ZNF441 SLC27A6 NEU3 SACK1E ZDHHC20 CDK5R1 CCL17 SUN2 PARP4 DIRAS1 CLIC4 SYBU PTPRO IL13RA2 CAMK1G AEBP1 ZBBX WNT8A KCNK4 C1QTNF9B IL1RN GABRA6 RAPSN PLCXD2 ACSL1 LATS2 CD180 PIANP GPM6A QRFPR APOO PDE1A TWIST1 ORC6 SOCS3 FA2H ZIC4 ARHGAP28 PABPC1L2A ATP10B ELOVL3 VASH1 HOOK1 ACRV1 CPA2 GFRA2 LRFN2 RDH5 REXO5 SAMD4A CD2 NRXN3 TMEM52 PTPN3 SPINK13 SMIM10L2B LAMP5 PRRG1 ERF IGSF6 SLAMF9 STXBP1 TIGD3 ERFE PCSK1N GABRA1 KLHL33 MSC MYO1D PROX1 ZBED3 RPS6KA1 CT45A1 STEAP1B NEK10 TPX2 C7 STON1 MCM8 AGBL1 MRGPRX3 GNG13 SLC26A4 H1-6 GLS2 ANLN OLFM1 FBXW7 ISG20 NFE2 ITIH5 ZNF90 CNR1 AJUBA DOT1L GARRE1 SAMD3 GCKR FOXD1 TSPYL1 NPPA RFTN2 PCDHGB6 ARHGAP40 SELENOP NME5 SNX20 PTGS1 FGF12 C21orf91 CEND1 IQGAP2 HIP1 BRDT SYT10 KLRC4-KLRK1 CNTN2 MYT1L TBX6 ZP3 ISL2 HBE1 HECW1 TNFRSF13C RXFP1 POFUT4 SGCA OPTC FBXO47 BTC NUPR2 INA NHLH2 HEY2 ERMN C3orf80 NRSN1 PLEKHG3 ZNF664-RFLNA RBFOX1 PNMA6A CEP85 THBS2 ARHGAP9 SGMS2 KIRREL1 SPOPL PHLPP1 DRGX MAB21L3 NUTM2F DOCK1 ACOXL FANCC PIM2 TBX15 FGD2 ZHX1-C8orf76 WHRN SYT4 DENND2A GAB1 CHN1 ERICH3 GPR4 CDC42EP1 LCK NOXA1 FAT4 LMBRD2 ABRACL CCDC54 LSMEM2 SRRM4 KIAA1549L CNDP1 SPATA31H1 OR7A5 SLC46A2 DRD5 LRRC73 RBBP8NL HAPLN2 FSHB TTYH2 GUCY1B1 PAX5 ADRA1B IGFN1 ME3 PNMA5 OPN4 F10 H2BC11 GPX2 LIN28B DBNDD2 GJB6 RNF152 VSNL1 GZMH CFAP221 RASSF10 KREMEN2 ZSCAN1 HBQ1 TMEM63A OR3A3 ZBTB26 ETNPPL RIPK3 CAPN13 CD300E FAM81A NECAB2 ABCC2 RUMY3 FREY1 SH2D6 CR1 EFCAB6 C1orf115 ADAMTS7 BRD3 PLPPR4 TGM3 ARHGAP42 TINAG ANXA9 CXCR6 SOWAHB ZDHHC11B HPCAL1 ST18 SYNJ2 TNFAIP3 CSF3R LRRC49 KLK8 ASB18 CLCA4 SIK2 CLCN1 FHDC1 OIT3 MYOG RND1 NWD2 DSE CFAP57 WDR76 AREG AP2S1 SMIM18 STAT4 FAM153A ITPRIP ADAMTS14 CWH43 BCL11A SLC16A12 SERPINE1 MYO1E ITGB2 CT55 SBNO2 GDNF NOS3 RSAD2 CBLN4 PPFIBP2 SYCE1 REDIC1 PRDM12 SLC16A6 PDP1 RAI14 MIOX TRANK1 MAG LOC400499 IKZF2 BEST1 LOC101059915 PLP1 TLCD1 PEAR1 CCBE1 DNAH6 C17orf58 NECAP1 SLC38A2 ENPP5 SOST OR13C5 GPR171 G0S2 LYPD8 ROR1 GRIN3A GLI1 COBL PLN SACK1A WNT10B GPNMB CDH18 BCL6B VWDE DNAJC22 P2RX2 ACR FCRL3 TGFA SGK1 GBP3 THRB FOXP3 CPM CD83 KNOP1 PTGER3 LYZL4 PITX3 C8orf34 PLCZ1 ZBTB9 HSD11B1 FRMPD4 THY1 ST6GALNAC5 SLITRK4 PLCH1 TAFA1 PLK2 STAT5A SCUBE1 MMP2 TMEM225 HELB NPY5R SPA17 SLC23A1 UNC45B MATN1 NPNT CCR2 PDK4 FFAR4 ADAM29 TMEM144 AKR1C1 TCEAL5 SNAP91 ARHGAP30 RALYL PNMA3 FAM222A SMIM22 CALCA TAFA3 TFEB TGFBI LRFN5 WFDC9 DQX1 LUM SULT1A1 CNN2 CHRM1 TUBB2A TSPAN19 IL1RAPL2 GABRA2 YBX2 NAP1L5 SLC35D4 LMNTD1 TREM1 GDF10 KRT222 CASC3 ACER1 PIK3C2B APOD CASP5 FOXC2 EPDR1 SLC16A10 SLC2A2 SERPINH1 NELL2 GJA4 TNFSF8 ADAMTS1 LPAR4 PVRIG GOLGA8B FMO2 ZNF704 LAMB1 NPY2R GSDMA SEMA3A RSPH9 CLEC3B ETV4 MTCL2 OSBPL10 GDF15 SMTN KISS1R NCMAP CCDC152 MITF TMC8 DNAH17 STARD9 TMEM269 ANO9 SPEF1 ZNF221 NRGN CD55 RIIAD1 KANK2 PRR15 GAPT MAP3K9 MEOX2 FCGR2B LRATD1 PYDC1 ATF3 ADAM23 PER1 NFKBIA MAT2A FOXJ1 ZFP36L2 KIF13B SLC7A4 SMIM24 ZFP36 VMAC INO80B C6orf141 SHANK2 GNG2 HOXB2 MMP8 C16orf54 CCNI2 PACSIN1 CALD1 FN1 KALRN DTX2 CDC50A HGD H2BC18 ZWILCH SH2D5 GPR88 PLEKHG6 SCN11A ASPG GATD3 SFTPA1 TRIP13 MAP4K4 SPOCK3 ANO4 H4C5 SLC35F4 ADGRD1 DLK2 EFCC1 GFAP IL12B TBX3 TMEM130 GYPA RFK MOXD1 RNASE13 ZNF215 LONRF3 CPVL ZNF573 CD48 DEPDC1 WNT1 KCNJ5 KANK4 LGALS16 IFNA2 B3GNT3 CDKN1A PDE6H FBXO5 TMEM178A HSD11B2 WIF1 FAM53B SPON2 MS4A14 CARD11 CDC45 ZDHHC23 DEFB135 SOSTDC1 VPREB3 B9D1 CDS1 DUSP1 C5orf34 ADCYAP1 SYTL3 DBH MLIP SLX4IP PLXDC2 PCP4 MMP10 JAKMIP1 SLC1A2 CCDC102A JUNB ENC1 COL26A1 TBX21 ITIH1 TCF12 CGN ARHGEF37 S1PR3 B3GAT2 KCNV1 IGF2 RAB17 PCP4L1 KISS1 ALOX5AP ABTB2 FRMPD2 CD84 JPH2 PRF1 PTP4A2 GPRC5B DCDC2 PFN2 HBG2 CABP1 FAM13C PHYHIP GJB1 PTCRA VEPH1 SH3BP5 ATM PLD4 RBPMS2 DIPK2B TYMS SLC6A12 ENO2 LMTK1 EID2B FAM170B CPA6 RIT2 TSSK6 CT45A10 R3HDM1 CEBPE ZIC1 MYBL1 GPR34 FRYL REM1 HRNR EDIL3 NGFR SMKR1 EID2 LBX2 PLAUR UNC13A COLEC10 YWHAH HTR1D RIPOR3 IL33 LPO ADAM32 UBXN7 SKA3 GINS1 SFRP1 HMGB3 INSM2 EPHA2 MVB12B AMY2A ALOX12B VEZF1 TRIM17 CILP LCN6 OLFML1 SEMA3E CYTL1 NUAK2 NMNAT2 FHAD1 RASGRP3 FCN2 FNDC11 AMER3 QDPR MINDY1 IRAK3 SLCO1C1 IL12RB2 GLP2R ADRB1 PLK4 STARD8 SPATA31C1 F7 F12 NIPAL4 CREB3L2 GUCA1C TRH FGF9 SAMHD1 B4GAT1 LDLRAP1 HKDC1 TFPI DNAJB1 CASQ1 OVOL3 OGN KIAA0319 EGFL6 MUC12 OR7C1 CLEC4D GREM1 CLDN11 TWIST2 TBC1D12 CAMK4 CACNG1 GRM1 ANKRD34A FAM107B GABRA4 TNFAIP6 FYB1 ITGA5 ADRA1D UPB1 F8A1 WASF1 SYN2 NPW CYP2C19 COL1A1 SYT5 DYSF SEM1 FSHR SLC4A9 MOS RASL10A CALHM1 ACTL6B GRHL1 HPRT1 BMF SCN3B PRSS35 PNMA8B ACAN TRIM22 SERTM1 PRKAR1B CSNK2A3 SIT1 PPP3CA NTN1 ZBTB39 PTK2B TEX14 ANO5 SERPINF2 DMGDH CHN2 CYP4Z1 NCKAP5 CENPF SV2B KLK7 HIPK2 TP63 ERICH5 SPDEF CREB5 ARPP21 LY6H KIAA1958 ERBIN GRHL3 GFY RPH3A C20orf203 IKZF1 QKI VSIG10L2 PAX2 PRR5L IGFBP5 MACC1 CNKSR3 COL24A1 ERVMER34-1 LRRC1 CDK19 PI15 ZMAT4 SHC4 CPNE4 CUX2 PGC JAML PCDH18 ANKRD40 FNTB CHML VWA3A KRABD1 SLC5A11 PLG GABRB3 C1orf116 PABPC1L2B PAK3 SPTLC2 C1QTNF1 BST1 CRYGD SAP25 ZAP70 NGEF ICOS ODF1 MYOT DTHD1 CLDN15 FOSB RMI2 RBP4 LPA PDE1B TMEM98 SPATA46 PRSS16 TRIM59 ESRP1 TMEM273 TTLL11 LOC102724197 TSPAN13 ZNF708 TXK MDH1B CCNO GPIHBP1 TRIML2 CEACAM1 DYNLT2B PIK3C2G PCDHA4 RGS7 SYP PPEF1 HPCA LIAT1 LRRC2 CCDC38 TRIM56 SMIM43 FBLN7 OCM IVNS1ABP EBLN2 GPR22 VGLL3 AMY1B MGAT4C INHBA FBXO32 WNK1 NKD1 STBD1 ADAMTS3 EHHADH FMOD RBM47 PLCXD3 GALNT17 CRISPLD2 PAX7 RUNX3 MAS1 MEIS3 P2RY14 TSPAN8 CERCAM PDGFD ELF1 NXPE4 CLRN3 SPN LIPJ TBC1D14 CALB1 PLEKHA4 FMR1NB BCL2A1 CHGB DOCK2 TAFA4 KRT5 NEGR1 SVOPL EPHA5 KIAA0040 CSRNP1 GABRQ ADH1B OSM ALKAL2 ATAD3C CRK NFKBIZ CCDC184 STAP1 DIO1 FOXF1 TAC3 PRRX1 NIPAL2 ATP2B3 ENPP2 MYOD1 TOP6BL STEAP2 STYK1 SLC26A9 C5orf47 DNAH11 P2RX7 NPC1L1 COL6A2 CD24 MYH13 MXRA5 ATOH7 HTR3B UHRF1 ABCA8 TXNIP ZNF813 ADORA2A HSD3B1 IL10RA GABRG2 BDNF SLC23A3 PLD1 NMU HK2 CXCL8 MYO1H GABRR1 TUBB3 IGFBP1 CHST3 ECM2 ZNF367 TF COL2A1 TMEM59L KCNJ15 SRRM2 LRRC63 VSTM2A GABRB2 PRRG3 BHLHA9 CDCA7L RPS6KA6 GIPR APOBR MAN2A1 TRIP10 TMEM158 F3 DUSP10 ADAM12 DRD4 C11orf97 KLHDC9 OTUD7A RASL11B CRYBG3 NOTCH1 ZNF397 FABP1 SST RGS4 PCDH8 SRPK3 TMPRSS3 NRIP2 SH3TC2 CD68 TMEM119 DNAH5 ETS1 DNAAF11 CASQ2 GLIPR1L1 FGF1 LPAR1 H2BC5 SFT2D2 FCN1 GSG1 VHLL HSPG2 SHB TBC1D7 AZGP1 CDH22 SLF1 C8orf88 LYLDT1 STARD6 C3orf22 GBX1 LYRM9 NEUROD1 NEFM CARTPT CARD6 AOAH EPHA3 MUC15 SNX10 FMNL2 HTR3A CYP4A22 SLC45A2 BMI1 SH2D4A GPR21 SLC12A5 CXCR1 FOS NEXN ZNF141 KIF1C TLL1 SLC37A2 GPC3 FEV PTPN22 TAFA2 SRD5A1 ANGPT2 CDKN3 CRYAB LTK AHRR TTC6 KRT86 CIITA TMEM74B MESP1 ADAD2 GPR158 CD200R1 DUOXA2 PRRG4 LPCAT2 CAPZA3 PRICKLE3 INSL3 WWTR1 SMARCC1 SPEN ABCG8 CYP4F2 UCHL1 FKBP5 UNC5B ARL9 SPACDR DHFR GRIN2B SPHK1 TMCC3 HOXB3 PRR35 CLEC7A CACNG5 C10orf90 OTULIN LRRC25 FXYD7 CDR2L ANXA8 SEC61G HSPB3 PIK3R6 OLFM4 MYO18A MDK SAA4 COL8A2 PRELP COXFA4L3 FGF13 TESMIN TSSK4 PLD5 SLC16A14 RAB27B LY6D ITGB1 C9orf152 PARM1 PAX3 TGFBR2 JPT1 IQGAP3 TAS2R1 KIF5A FSTL4 SPP1 SCN2B NKX2-1 CPQ CHST9 BHMT SALL4 PGPEP1L FREM3 ZNF534 SCIMP CCKBR TSSK3 C10orf120 MRTFB CHRDL2 CDK5R2 LRRC32 TMEM278 BEX5 NPTXR CDCP1 C5AR1 TBX18 PTPRC HESX1 NCF2 WFDC3 CR1L CD74 PROK1 ADTRP CYB5R2 COL25A1 CDKN2C SELPLG ZCCHC12 PTH1R PHLDB1 ACTL8 ICAM5 TANC1 CD96 ATP6V1B2 PHF19 GABRD FCMR XK HEPHL1 POLR2M TMC3 SLC4A10 RP2 TAGLN3 ADAMTSL3 MCM7 NAP1L3 CLDN7 ITPKB ANKRD18B HIGD1B POU3F3 CRH FAM163B PCDHA3 DNTT TMEM177 ADRB3 HIPK4 LCN10 PLA2G2C HCAR3 PLOD3 STPG4 PCLO FSTL5 S1PR5 MYADML2 NINJ2 SIGLEC9 CILP2 GLRA3 PLEKHG2 TBXAS1 GPR83 TAF4 PTPN5 TPTE2 LCN15 MLNR ABCC3 IL2RG RGP1 C22orf23 PKD2L1 COL14A1 MKRN3 LYPD6B TMEM266 IFNL3 GALNT6 PSMC3IP BSND ARHGAP23 CISD1 REST PTGES3L CST7 WNT10A CD7 PARP15 STRIP2 ADAMTS2 SULT4A1 CECR2 SUSD4 NPC1 HBP1 TTLL7 CERS2 TNFAIP8 PRKCG PNOC DCLK3 GZMK CCR6 CLDND1 SPC24 PXK PNMA2 TGFBR3L PLCB1 GRIA1 KCNH8 TARBP1 CACNG3 DYNC2LI1 VRK2 RAB3C EFHD1 GSTM5 NPIPA3 ADAM9 PLAAT2 OAS3 MID1IP1 NEUROD6 FCHO1 SERPINA5 TAF7L EGLN2 NR4A2 ARL4D DLX6 PIP5KL1 GTF2I DAAM2 TLR5 FCHSD1 FOXN2 PCK1 DLL4 PTPRR THBS1 DNAAF1 NSG2 PIEZO2 CALM3 LRG1 HTR2A GDAP1 SNCB TNFSF14 GIMAP2 TJAP1 KRT81 AP1S1 LGR5 CA12 TMC6 PEAK3 CDC14C ASS1 CAMK2D SPIN2A ZBTB16 STX1A RAD51AP2 GREM2 STXBP5L CCNA1 FKBP1B KIF4A NKX6-1 SIGLEC1 SPTSSB TMEM213 LSP1 GPR62 MYLK2 RAB42 ARRDC2 RHO RFX8 CAMKK2 PADI1 PLEKHH1 MAL2 TNFRSF6B AGMO
